Paper: PMC10094917
Source: Rummagene, which extracts columns of genes from supplementary tables. Genes are given as human symbols even where the study used another organism, and not in the table's order.

Column: ijms-24-06511.nxml--Degree
Caption: PPI were screened using four methods (MCC, EPC, Degree, BottleNeck) in the cytoHubba plugin (**Table 1**)  Top 10 proteins encoded by the hub genes in the PPI network ranked using four methodsNameHSP90AA1HSPA9ENO1SRSF1SNRPBDDX39ADNAJB1SERPINE1HNRNPUGJA1
Genes (10): THRAP3, SRSF1, TAF7, HSPA9, POLR2A, HSP90AA1, MTA1, ZNF644, KLF9, ZFX

Column: ijms-24-06511.nxml--Unnamed_4
Genes (10): COL5A1, ENO1, SERPINE1, HNRNPU, LUM, SRSF1, HSPA9, SNRPB, HSP90AA1, DDX39A

Column: ijms-24-06511.nxml--Unnamed_7
Genes (10): MAP1LC3B, SNRPB, HSPA9, ENO1, COL5A1, GJA1, SRSF1, HSP90AA1, ITGA5, SERPINE1

Column: ijms-24-06511.nxml--Unnamed_10
Genes (10): HSP90AA1, HNRNPU, SERPINE1, DDX39A, HSPA9, SNRPB, DNAJB1, GJA1, ENO1, SRSF1
